Paper: PMC12481694
Source: Rummagene, which extracts columns of genes from supplementary tables. Genes are given as human symbols even where the study used another organism, and not in the table's order.

Column: supplementary-file4_bbaf507.xlsx-Table_Description-Sheet_Name
Genes (9): DENND2B, ST14, SDCBP, ST13, CD82, ST7, KLF6, CRYBG1, MMP11
